Paper: PMC8806317
Gene lists read by software from the paper's tables and supplementary files (Rummagene). Names were converted to human gene symbols, whatever the organism studied; row order is not kept.

Column: KBIE_A_1890377_SM9464.docx-2-Hub_gens; KBIE_A_1890377_SM9464.docx-3-mRNA
Caption: Supplemental Material  Click here for additional data file
Genes (8): BUB1, AURKB, CCNB1, ESR1, PBK, NUSAP1, KIF11, CDK1
